Paper: PMC12491492
Source: Rummagene, which extracts columns of genes from supplementary tables. Genes are given as human symbols even where the study used another organism, and not in the table's order.

Column: 41598_2025_Article_17319.nxml-Table_2-Target
Genes (11): CXCL8 GAPDH CCL20 PECAM1 PTEN PPIA ICAM1 IL6 VCAM1 SELE STAT3
